Paper: PMC5354640
Source: Rummagene, which extracts columns of genes from supplementary tables. Genes are given as human symbols even where the study used another organism, and not in the table's order.

Column: oncotarget-08-10050.nxml--Gene
Caption: GAPDHHPRToct-04SOX2KLF4c-MYCE2A-c-MYCPLZFNANOS2CYP11A1CYP17A1αSMAVASASTRA8AMHHSD3BSTARLHCGRβ-actinTRP53
Genes (14): AMH, CYP11A1, CYP17A1, DDX4, GAPDH, HPRT1, KLF4, LHCGR, NANOS2, SOX2, STAR, STRA8, TP53, ZBTB16
